Paper: PMC9359619
Gene lists read by software from the paper's tables and supplementary files (Rummagene). Names were converted to human gene symbols, whatever the organism studied; row order is not kept.

Column: Table1.DOCX-0-Genes
Caption: Click here for additional data file
Genes (9): BCL6 DLX5 GAPDH KLF4 NFIB NOTCH3 NOTCH4 RUNX2 ZFPM2
